Paper: PMC8050388 (part 1 of 4)
Gene lists read by software from the paper's tables and supplementary files (Rummagene). Names were converted to human gene symbols, whatever the organism studied; row order is not kept.

Column: mmc3.xlsx-DEP_in_1_uM_starvation-Unnamed_3
Caption: proteins (DEPs) with two or more unique differentially expressed peptides in the same direction (**Data S2**)  Data S2. The differentially expressed peptides and phosphopeptides and DEPs, related Figure 3
Genes (820): A2M, ABCC1, ABCE1, ABCF1, ACLY, ACO1, ACOX1, ACSL3, ACTR3, ADAM9, ADAMTSL1, ADAR, AFDN, AFG2A, AHDC1, AJUBA, AK5, AKAP13, ALB, ALDH3B1, AMMECR1L, ANK3, ANKHD1, ANPEP, ANTXR2, ANXA1, ANXA5, ANXA6, AP1B1, AP2M1, APEX1, API5, APP, APPL1, ARHGAP18, ARHGAP24, ARHGEF11, ARID1B, ARMC10, ASCC2, ASCC3, ASPH, ASPM, ASPSCR1, ATAD2, ATE1, ATG7, ATIC, ATP2B4, ATP5F1A, ATP5F1B, ATRX, ATXN2, AURKA, AURKB, BAG6, BBX, BCAS3, BICD1, BIRC6, BLM, BNC2, BOP1, BRCA1, BRWD1, BSG, BTD, BUB1, BUB1B, C9orf40, CADPS, CALCOCO1, CALD1, CALR, CALU, CAMK1, CAMKMT, CAPN1, CAPN2, CAPRIN1, CAST, CAVIN1, CBX5, CCN1, CCN2, CCNA2, CCNB1, CCNB2, CCNE2, CCNT1, CCT3, CCT6A, CD109, CD46, CD82, CD99, CDC20, CDC42BPB, CDC42EP2, CDC7, CDC73, CDCA2, CDCA3, CDCA5, CDCA7L, CDCA8, CDH13, CDK14, CDK2, CDKAL1, CDKN1A, CDR2, CEBPD, CEBPZ, CENPE, CENPF, CEP170, CEP350, CEP78, CERS2, CFAP20, CHAF1B, CHERP, CHPF, CIAO1, CKAP2, CKAP2L, CLIC4, CLIP1, CLSPN, CNOT1, COG1, COL15A1, COL18A1, COL1A1, COL1A2, COL3A1, COL4A2, COL6A2, COLEC12, COLGALT2, COPG1, COPS3, CORO1B, CPT1A, CRYBG1, CRYZ, CS, CTHRC1, CTNNAL1, CTNNB1, CTNND1, CUL3, CUX1, CYC1, CYP51A1, DDB1, DDB2, DDR2, DDX39B, DDX42, DDX47, DDX5, DDX51, DDX6, DENND1A, DEPDC7, DHCR24, DHX8, DIAPH1, DIAPH2, DIAPH3, DIS3L2, DKK2, DLGAP5, DLST, DNA2, DNAJA1, DNAJC13, DNM1L, DOCK1, DOCK10, DOCK6, DOCK7, DONSON, DPF2, DPH6, DPYD, DPYSL2, DST, DTL, DYNC1I2, DYNC2H1, DYNLRB1, EAF1, ECE1, ECH1, ECT2, EDRF1, EEF1A1, EEF1D, EEF2, EFL1, EGFR, EHBP1, EIF1AD, EIF3A, EIF3B, EIF3D, EIF4B, EIF4G1, EIF4G2, EIF4G3, EIF6, ELL2, ELOA, EMC1, EMD, EMILIN1, ENDOG, ENPP2, EPHA2, EPHX1, EPN1, ERBIN, ERC1, ERCC1, ESCO2, ESPL1, ESYT1, ESYT2, ETF1, EXOC2, EXOC3, EXOC4, EXOC6B, EXOSC3, FAF1, FAM110B, FAM111B, FANCI, FASN, FBN1, FBXL17, FBXO22, FBXO5, FDFT1, FER, FIGNL1, FLNC, FLYWCH2, FMN1, FMN2, FMNL2, FMR1, FN1, FNDC3B, FRAS1, FRMD5, FRYL, FTO, FUBP1, FUT8, FXR1, G3BP1, G6PD, GANAB, GAPDH, GARS1, GART, GAS2L3, GBA1, GBE1, GDI1, GDI2, GEMIN5, GIGYF2, GLG1, GNE, GOLGB1, GOLIM4, GPHN, GPNMB, GSN, GSR, GSTP1, GTF2F1, GTSE1, H1-2, H1-3, HADHA, HBA1, HBB, HBP1, HDAC1, HDAC7, HDGF, HDLBP, HELLS, HELZ2, HERC2, HGS, HJURP, HLA-A, HLTF, HMGCR, HMGCS1, HMMR, HNRNPA2B1, HNRNPA3, HNRNPH3, HNRNPUL1, HSD17B10, HSDL2, HSP90AA1, HSP90AB1, HSP90B1, HSPA4, HSPA5, HSPA9, HSPB1, HSPBP1, HSPH1, HTRA1, IARS1, IDE, IDI1, IDUA, IGF2R, IGHMBP2, ILF3, INCENP, INTS15, INTS5, IPO4, IPO5, IPO7, IQGAP1, IQGAP3, IREB2, ITGA2, ITGAV, ITGB5, ITPRID2, JPT1, JPT2, KARS1, KBTBD6, KCNMA1, KCTD5, KDM3B, KEAP1, KHSRP, KIAA1217, KIF11, KIF13A, KIF18B, KIF20A, KIF20B, KIF22, KIF23, KIF2C, KIF5B, KIFC1, KLF12, KMT2C, KNL1, KPNA2, KPNB1, KRT16, KRT17, KRT5, KRT80, LAMA4, LAMB1, LANCL1, LASP1, LAYN, LETM1, LGALS3BP, LIMD2, LMAN1, LMNA, LMO7, LPP, LRBA, LRPPRC, LRR1, LRRC58, LSS, LTA4H, LTBP1, LYAR, LYPLA2, MAFF, MAGI1, MAGI3, MAN1A1, MAN2A1, MAP1A, MAP4K4, MARCKS, MARCKSL1, MARK2, MARS2, MATR3, MCAM, MCM10, MCM3, MCM7, MDC1, MDH1, MDH2, MED23, METTL13, MGLL, MICAL1, MICAL2, MIS18A, MKI67, MMP14, MMUT, MOCS2, MRE11, MRPL37, MSMO1, MSRB2, MTCL2, MTDH, MTHFD1, MTOR, MVP, MYCBP2, MYH9, MYLK, MYO1B, MYO1E, NAP1L1, NAP1L4, NARS1, NAT10, NAV1, NBAS, NBEA, NCAPD2, NCAPG, NCAPH, NCBP1, NCDN, NCKAP1, NCR3LG1, NDUFA10, NDUFS1, NEDD9, NES, NFATC2, NHS, NOL10, NOL8, NOP56, NRP1, NRP2, NT5E, NUCB1, NUCKS1, NUDT12, NUDT5, NUMB, NUP133, NUP153, NUP160, NUP214, NUSAP1, OCIAD1, OGDH, OLFML2A, ORC6, OSBPL7, OSBPL8, OTUB1, OXCT1, P4HA3, P4HB, PAFAH1B1, PAICS, PAIP1, PALLD, PALM2AKAP2, PAM, PANK3, PARD3, PARK7, PARP4, PBRM1, PCBP2, PCBP4, PCLAF, PCM1, PCMT1, PCNP, PCNT, PDCD6IP, PDE1C, PDE3A, PDGFC, PDGFRA, PDIA4, PDLIM4, PDLIM5, PDLIM7, PDPR, PDS5A, PDZRN3, PEA15, PEAK1, PFAS, PFKFB3, PFKP, PFN1, PGK1, PGM1, PGP, PHACTR4, PHGDH, PHLDA1, PHLDA2, PIGT, PIK3C3, PIMREG, PITPNC1, PITRM1, PKM, PLAU, PLCB1, PLCG1, PLEKHA5, PLEKHG4, PLIN2, PLOD2, PML, PNKP, PNPO, PPA1, PPFIBP1, PPIA, PPM1G, PPP1R7, PPP1R8, PPRC1, PPWD1, PRC1, PRDX2, PRDX6, PRKCA, PRKCE, PRKCSH, PRKD2, PRKG1, PRKRA, PRNP, PRPF19, PRPF8, PRR11, PRRC2A, PRRC2B, PRRX1, PSD3, PSMA5, PSMB5, PSMC2, PSMC4, PSMD1, PSMD2, PSME4, PTBP1, PTK7, PTPA, PTPRG, PTPRK, PTTG1, PWP2, PXDN, PXN, QARS1, RAB23, RAB3GAP1, RABGAP1L, RACGAP1, RAD21, RAD51AP1, RAD54B, RAN, RAP2B, RARS1, RB1, RBBP5, RBBP6, RBM8A, RBMS3, RELCH, REXO2, RGS2, RHOB, RIN2, RMDN3, RNF213, RNH1, RNPEP, ROBO1, RPL24, RPL6, RPLP0, RPLP2, RPRD1B, RPS3, RPSA, RPTOR, RRBP1, RRM2, RRN3, RTCA, RWDD2B, SACS, SAFB, SAMD1, SAMD9, SART1, SASS6, SBF2, SCAF1, SCAPER, SCFD2, SCG2, SCNM1, SCOC, SCRN1, SCYL1, SDC4, SDHA, SEC23B, SEC23IP, SEC24C, SEC31A, SELENOH, SERBP1, SERPINE2, SERPINI1, SET, SFPQ, SFXN3, SGO1, SGO2, SHCBP1, SIL1, SIPA1L1, SIPA1L3, SKP2, SLBP, SLC12A2, SLC16A3, SLC25A10, SLC25A13, SLC25A24, SLC29A1, SLCO3A1, SLIT2, SLIT3, SMAD3, SMARCC1, SMC3, SMTN, SMU1, SMYD3, SNAPC1, SNAPC3, SND1, SNW1, SNX17, SNX29, SNX6, SPAG5, SPDL1, SPTAN1, SPTBN2, SPTY2D1, SQLE, SRM, SRRM2, SRSF3, SSRP1, STARD4, STAU1, STAU2, STIL, STIP1, STK11IP, STK17A, SUPT16H, SUPT5H, SURF4, SVIL, SWAP70, SYMPK, SYNCRIP, SYNE2, SYNE3, SYNPO, SYT1, TACC2, TACC3, TAF15, TAGLN, TAGLN2, TANC2, TAOK1, TAP1, TBC1D5, TBL1X, TCAF1, TCF12, TCF4, TCOF1, TEP1, TFPI2, TFRC, TGFB2, TGM2, THADA, THOC1, THOP1, TIMELESS, TIMP1, TIMP2, TJP2, TK1, TKT, TLN2, TLR2, TM9SF2, TMPO, TNC, TNIK, TNS1, TNS3, TOP1, TOP2A, TOP2B, TOR1AIP2, TP53, TPP2, TPX2, TRAPPC11, TRAPPC9, TRIO, TRIP12, TROAP, TRPS1, TRRAP, TSC2, TSEN34, TSSC4, TTC28, TUFM, TUFT1, TUSC2, TXNDC12, TXNRD1, UBA1, UBA3, UBA6, UBAC2, UBAP2, UBE2C, UBE2S, UBE2T, UBR4, UBXN1, UCHL1, UGGT1, UNG, UQCRC1, URB1, USE1, USO1, USP13, USP39, VAT1, VAV2, VCAM1, VCAN, VCP, VDAC1, VDAC2, VEPH1, VGLL4, VMP1, VPS13A, VPS13B, VPS35, VPS51, WARS1, WDFY3, WDR12, WDR36, WDR91, WIPF1, WWP2, XPO1, XRN2, XYLT2, YARS1, YLPM1, YWHAZ, ZC3HAV1, ZFR, ZNF106, ZNF217, ZNF598, ZWINT, ZYX

Column: mmc3.xlsx-DEP_in_1_uM_FBS-Unnamed_3
Genes (959): AARS1, AARS2, ABCA8, ABCC1, ABCC3, ABCD1, ABCF1, ACAA1, ACADS, ACAT1, ACO2, ACP1, ACSF2, ACSL1, ACSL5, ACSM3, ACTB, ACTBL2, ACTG1, ACTN1, ACTN4, ACY1, ADA, ADAR, ADGRE5, ADH5, AFF4, AFG2A, AFG2B, AHSA1, AHSG, AIP, AJUBA, AK5, AKAP13, ALB, ALDH16A1, ALDH18A1, ALDH2, ALDH3B1, ALDOA, ALDOC, AMZ2, ANGEL1, ANK3, ANLN, ANP32E, ANTXR1, ANTXR2, ANXA2, ANXA5, AP1B1, AP1G1, AP3M1, APEX1, API5, APOB, APOBEC3C, APOE, APOL2, APOL3, APP, ARCN1, ARHGAP1, ARHGAP10, ARHGEF1, ARHGEF2, ARID1B, ARRB1, ASAP3, ASH2L, ATAD2, ATG13, ATIC, ATP2A2, ATP2B4, ATP5F1A, ATP5F1B, ATP5PO, ATP6V1B2, ATXN2L, ATXN3, AURKB, AXL, B2M, BCAR3, BCAS2, BCAS3, BCAT2, BCLAF1, BICC1, BOLA1, BSG, BTN3A1, C3, C4orf33, CADPS, CALCOCO1, CALD1, CALHM5, CALR, CAMK2D, CAMKK2, CAMKMT, CAPG, CAPRIN1, CASP1, CASP10, CBX4, CBX5, CCAR2, CCDC106, CCDC80, CCDC82, CCDC85A, CCDC86, CCDC91, CCN1, CCN2, CCNA2, CCNB1, CCNB2, CCND1, CCP110, CCT2, CCT3, CCT5, CCT8, CDC42BPA, CDCA4, CDCA8, CDH2, CDIN1, CDK14, CDK6, CDKAL1, CDKN1A, CEBPD, CENPF, CEP112, CEP131, CFB, CHCHD4, CHD3, CHD9, CHEK2, CHERP, CHMP4B, CHMP7, CIAO1, CIAPIN1, CIC, CIT, CKAP2, CKAP2L, CLASP2, CLIC4, CLPB, CLSPN, CLU, CNOT12, CNTNAP1, CNTRL, COL15A1, COL18A1, COL1A1, COL4A1, COL4A2, COL5A1, COL6A1, COL6A2, COPA, COPB1, COPB2, COPS4, COQ8A, COX5A, CPA4, CPNE1, CPPED1, CPSF1, CRIM1, CRIP2, CS, CSE1L, CSNK2A2, CSRP1, CSRP2, CSTB, CSTF1, CTC1, CTH, CTHRC1, CTIF, CTNNA1, CTNND1, CTSS, CUL3, CUL4A, CUL7, CUL9, CUX1, CXADR, CYC1, DAP3, DBN1, DCTN1, DCTN2, DDAH2, DDB1, DDB2, DDR2, DDX1, DDX17, DDX24, DDX31, DDX42, DDX49, DDX51, DDX54, DDX60, DENND4A, DEPDC7, DGKA, DHRS11, DHX30, DHX8, DIAPH2, DIAPH3, DIDO1, DIP2C, DIS3, DIS3L2, DKK3, DLGAP5, DNAJB6, DNAJC12, DNAJC13, DNAJC15, DNM1L, DNMBP, DNPEP, DOCK7, DPP7, DPP9, DPYD, DPYSL2, DST, DUSP4, DUSP6, DYNC1I2, DYNC2H1, ECI1, ECI2, EDC4, EDIL3, EDRF1, EEF1A1, EEF1D, EFL1, EHBP1, EIF3A, EIF3G, EIF4A1, EIF4G1, EIF4G2, ELOA, ELP1, EPG5, EPS15L1, ERLIN2, ERRFI1, ESPL1, ESYT2, EVI2B, EXO1, EXOC3, EXOC6B, EXOSC5, EZH2, F3, FABP6, FAF1, FAH, FAM171B, FANCD2, FAR2, FBN1, FBN2, FBXL17, FBXL8, FBXO22, FBXO5, FCHO2, FDXR, FEN1, FERRY3, FGD1, FIP1L1, FKBP9, FLII, FLNB, FLOT1, FLYWCH2, FMN1, FMO3, FN1, FNDC3B, FOXK1, FRAS1, FRMD4A, FRMD5, FRMD6, FRYL, FSAF1, FSTL1, FTH1, FUT8, FXR2, FYCO1, G3BP1, G6PD, GAA, GAB1, GALK1, GALNT1, GALT, GARRE1, GARS1, GART, GBP2, GBP4, GDPD1, GFPT2, GLA, GLO1, GLUD1, GNL2, GOLGA3, GOLGA4, GOLM2, GPHN, GPI, GPNMB, GPRC5B, GPSM1, GRAMD1A, GSDME, GSN, GSPT1, GSR, GSS, GSTP1, GTPBP4, GTSE1, H1-2, HACL1, HACL2, HAS2, HCLS1, HDGFL2, HDLBP, HEATR3, HECTD1, HELLS, HEXD, HIBADH, HIP1R, HJURP, HLA-A, HLTF, HMCES, HMGN4, HMGN5, HMMR, HNRNPA0, HNRNPA1, HNRNPD, HNRNPDL, HNRNPM, HNRNPU, HPS3, HSD17B4, HSP90AA1, HSP90AB1, HSPA4L, HSPA5, HSPA8, HSPD1, HSPG2, HTATSF1, HTRA1, HYOU1, IARS2, ICAM1, IDH1, IDI1, IDO1, IFI16, IFI30, IFIH1, IFIT1, IFIT2, IFIT3, IGSF1, IL4I1, INCENP, INF2, INPPL1, IPO11, IPO4, IPO5, IPO7, IRF1, ISG15, ISG20, ITGA3, ITGAV, ITGB1, ITGB4, ITPRID2, JUN, JUP, KARS1, KAT2A, KBTBD6, KDM1B, KDM3A, KDM3B, KHSRP, KIAA2013, KIF11, KIF14, KIF20A, KIF23, KIF2C, KLC1, KLHL24, KLHL36, KMT2A, KMT2B, KMT2C, KRT10, KRT80, KRT9, LAMB2, LAMB3, LEPR, LIG4, LLGL1, LMAN1, LMO7, LONP1, LOX, LOXL2, LOXL3, LPP, LRBA, LRP1, LRPPRC, LRRC58, LRRC8B, LTA4H, LTBP1, LTBP2, LTBP3, LUZP1, M6PR, MACROH2A1, MAGEB2, MAN1A1, MAN2A1, MAN2B1, MAP1B, MAP2K1, MAP2K7, MAP4, MAT2B, MCAM, MCM3, MCM5, MDC1, MDN1, MED13, MED23, MEPCE, METAP1, METTL13, MGAT5, MGLL, MGME1, MICAL2, MICALL2, MIDEAS, MILR1, MIOS, MIS18A, MKI67, MLPH, MMP14, MON2, MOV10, MPDZ, MRE11, MREG, MRPL10, MRPL37, MRPS18A, MRRF, MRTFB, MSN, MTFP1, MTHFR, MTSS2, MUC13, MYBBP1A, MYLK, MYO1E, MYO6, MYO9B, MYOF, NAB1, NACA, NAE1, NANS, NASP, NAV1, NAV3, NAXD, NBEAL2, NBN, NCDN, NCOA7, NCOR2, NDUFA8, NDUFS1, NECAP1, NELFCD, NES, NEU3, NFAT5, NFATC2, NFKB2, NFXL1, NIBAN2, NIF3L1, NIPSNAP1, NIPSNAP3A, NISCH, NIT1, NONO, NOP53, NOP56, NPEPPS, NPM3, NRDC, NRP1, NRP2, NSUN2, NUB1, NUCB1, NUCKS1, NUDCD3, NUF2, NUP160, NUSAP1, OAS1, OAS3, OAT, OCLN, OGDH, OGDHL, OGFR, OLA1, OPTN, OSBPL7, P4HA3, PABIR2, PABPC4, PAFAH1B1, PAK2, PALLD, PALM2AKAP2, PAPSS1, PARD3, PARP10, PARP14, PARP4, PARP9, PARS2, PBRM1, PC, PCBP1, PCBP2, PCDH18, PCLAF, PCNP, PCNX3, PCOLCE, PDAP1, PDCD11, PDCD4, PDCD6IP, PDE1C, PDE3A, PDGFRA, PDIA3, PEX6, PFAS, PFKL, PFKM, PHGDH, PHLDB1, PHRF1, PHYH, PICALM, PIGT, PIMREG, PITPNM1, PITRM1, PKN2, PLAU, PLAUR, PLCB1, PLCD3, PLD3, PLEKHG5, PLK1, PLOD2, PLS1, PLS3, PLXNB2, PML, PMPCA, PMS2, PNKD, PNMA8A, PNO1, PNPLA6, PODXL, POFUT1, POGLUT3, POLA1, POLB, POLG, POLI, POLL, POLR1G, POLR2B, POLR2C, POLR2E, POLR3A, POSTN, PPFIBP1, PPIG, PPL, PPP1R12A, PPP1R7, PPP1R9B, PPP2R1A, PPP4R2, PPP5C, PRC1, PRDM8, PRDX2, PRIM2, PRKAR1B, PRKAR2A, PRKAR2B, PRKCSH, PRKD2, PRKDC, PRKG1, PRNP, PROCR, PRR11, PRR16, PRRC2C, PSAP, PSD3, PSMB10, PSMD1, PSMD2, PSMD3, PSMD5, PSME4, PSPC1, PTGR1, PTGR2, PTK7, PTPN23, PTPRG, PWP2, PXDN, PYGL, QPRT, RAB11FIP1, RAB3GAP1, RAB42, RABGAP1L, RACGAP1, RANBP2, RAP1GDS1, RARS1, RASA1, RASA3, RASAL2, RBBP7, RBM17, RBM19, RBM26, RBMS3, RCC1, RCOR1, RCOR2, RDH10, RECQL, RECQL5, RELB, REPS1, RETSAT, REXO2, RFC1, RFX5, RHBDF1, RHBDF2, RHOF, RIDA, RIF1, RIN1, RING1, RMDN1, RNF213, RPIA, RPL11, RPL21, RPL24, RPL3, RPL36, RPL4, RPL8, RPN2, RPS3, RPS7, RPSA, RPTOR, RRBP1, RRM1, RUFY2, S100A3, S100A9, SACK1D, SACS, SAMD9, SAMD9L, SAMHD1, SBF2, SBNO1, SCCPDH, SCFD1, SCYL1, SDCCAG8, SEC14L1, SEC24A, SEC24C, SEC24D, SELENOO, SELENOS, SEPTIN11, SEPTIN9, SERPINE1, SET, SETD1B, SF3B3, SGO1, SH3BP4, SHC1, SHOC2, SHROOM1, SIAE, SIN3B, SIPA1L3, SLC16A3, SLC1A5, SLC25A24, SLC2A1, SLC44A2, SLC4A2, SLC7A5, SLCO3A1, SLIT2, SLIT3, SMARCA4, SMARCAD1, SMARCC1, SMC4, SMC5, SMG6, SMG9, SMNDC1, SMTN, SMURF2, SMYD3, SNRNP40, SNRPE, SNRPF, SNX29, SOD2, SPAG5, SPAG9, SPARC, SPATS2L, SPHK1, SPIN3, SPR, SPTAN1, SPTBN2, SQOR, SRCAP, SRPRA, SRRM2, SSRP1, STAM, STARD4, STAT1, STAU2, STK11IP, STRA6, STRN, STX6, SUPT16H, SVIL, SYMPK, SYNE1, SYNPO, SYT1, SYTL2, TACC3, TAGLN, TAGLN2, TAGLN3, TANC2, TARS2, TBC1D5, TCAF1, TCF12, TCOF1, TDRKH, TERF2, TFAP4, TFG, TGFB1I1, TGFBI, THBS1, TLN2, TLR2, TMED10, TMEM119, TMEM43, TMPO, TNC, TNFRSF11B, TNPO1, TNS2, TOP1, TOP2A, TP53, TPM1, TPPP3, TPRG1L, TPT1, TPX2, TRAF1, TRAFD1, TREX1, TRIM22, TRIM25, TRIM28, TRIM47, TRIO, TRIP10, TRIP12, TRMT5, TROAP, TRPS1, TRRAP, TSPYL2, TST, TTC28, TTI1, TUBB, TXNDC5, TXNIP, UACA, UBA2, UBA3, UBA6, UBE2L3, UBE2L6, UBE2O, UBE3C, UBFD1, UBP1, UBR3, UBR4, UBXN7, UCHL1, UGDH, UGP2, UHRF1, UPF2, UQCRFS1, USO1, USP11, USP14, USP15, USP9X, UTP14A, UTP15, UTP18, VARS2, VAV2, VCAN, VDAC1, VDAC2, VEPH1, VIPAS39, VPS13C, VPS35, VPS50, VWA5A, VWA8, WARS1, WASHC2A, WDR19, WDR26, WDR36, WDR45B, WDR91, WWP2, XAB2, XPO1, XPO5, XRCC6, XRN2, YWHAB, ZC3H14, ZC3HAV1, ZHX3, ZKSCAN1, ZMYM1, ZMYM3, ZMYM4, ZNF277, ZNF318, ZNF644, ZRANB3, ZYX, ZZEF1

Column: mmc3.xlsx-DEP_in_0_1_uM_starvation-Unnamed_3
Genes (2140): AAK1, AARS1, ABCA1, ABCA6, ABCA8, ABCD4, ABCF2, ABCF3, ABHD4, ABHD5, ABI1, ABL1, ABL2, ACAA1, ACAD10, ACAD9, ACADM, ACADS, ACADSB, ACAP2, ACAT1, ACO1, ACOT9, ACOX1, ACP2, ACSF2, ACSF3, ACSL1, ACSL4, ACTBL2, ACTR3, ACYP1, ADAM17, ADAMTSL1, ADD1, ADD3, ADGRG6, ADGRL2, ADH5, ADK, ADNP2, AFAP1, AFG2A, AFG3L2, AGL, AGPS, AHCTF1, AHCYL1, AHDC1, AHSA1, AIFM1, AIMP2, AK1, AK3, AK4, AK6, AKAP1, AKAP8, AKAP9, AKR1A1, AKR1B1, AKR1C3, ALAD, ALB, ALDH16A1, ALDH1A3, ALDH1L2, ALDH2, ALDH4A1, ALDH5A1, ALDH7A1, ALDOA, ALG1, ALG5, ALS2, AMOTL1, AMOTL2, AMPD2, ANAPC1, ANAPC16, ANAPC2, ANAPC5, ANKFY1, ANKLE2, ANKRD13A, ANKRD17, ANKRD28, ANKRD40, ANKRD44, ANKRD50, ANKZF1, ANLN, ANPEP, ANTXR2, ANXA4, ANXA5, AP1B1, AP1G1, AP1M1, AP2A1, AP2B1, AP3B1, AP3M2, AP4B1, APEH, APEX1, APIP, APMAP, APOE, APOOL, APPL1, ARAP1, ARCN1, ARFGAP1, ARFGAP3, ARFIP1, ARHGAP1, ARHGAP21, ARHGAP29, ARHGAP35, ARHGDIA, ARHGEF1, ARHGEF17, ARHGEF2, ARHGEF37, ARHGEF6, ARHGEF7, ARID1A, ARID1B, ARL1, ARL3, ARL6IP5, ARMCX2, ARPC1B, ARPC2, ARPC3, ARR3, ARRB1, ARSA, ASAH1, ASAP2, ASF1B, ASMTL, ASNS, ASPH, ASPM, ATAD1, ATAD2, ATAD5, ATE1, ATF2, ATF7IP, ATG5, ATM, ATP11C, ATP13A3, ATP1B1, ATP1B3, ATP2B1, ATP2C1, ATP5F1B, ATP5F1C, ATP5ME, ATP5PD, ATP5PO, ATP6AP1, ATP6AP2, ATP6V1H, ATP7A, ATPAF2, ATR, ATXN2, AURKA, AURKB, B4GALT4, BAG3, BAG6, BAIAP2, BAIAP2L1, BANF1, BASP1, BAZ1A, BAZ1B, BAZ2A, BBS1, BCAR1, BCAS2, BCAT2, BCKDK, BCL2L13, BCL9L, BCS1L, BDH2, BEND3, BICD2, BID, BIRC5, BKGD, BLOC1S2, BLVRA, BLVRB, BMP2K, BNIP2, BPHL, BRCA1, BRD9, BRDT, BRI3, BRIX1, BROX, BSG, BTAF1, BTF3, BUB1B, BUB3, C10orf88, C8orf33, C8orf82, CA12, CACNA2D1, CACYBP, CALCOCO2, CAMK2D, CAMSAP1, CAND1, CAPN5, CAPNS1, CAPRIN1, CAPZB, CARS1, CASK, CASKIN2, CASP4, CASP7, CASP8AP2, CASP9, CAV1, CAVIN3, CBR1, CBX1, CBX5, CC2D1B, CCDC47, CCDC6, CCDC9B, CCNB1, CCNB2, CCPG1, CCT2, CCT3, CCT4, CCT6A, CD2BP2, CD44, CD59, CDC25C, CDC27, CDC37, CDC40, CDC42, CDC5L, CDC73, CDCA2, CDCA3, CDCA5, CDCA8, CDH2, CDK1, CDK12, CDK14, CDK5, CDK5RAP1, CDK5RAP2, CDK5RAP3, CDKAL1, CDKN1A, CDS2, CEBPZ, CEMIP, CENPC, CENPF, CENPH, CENPI, CENPU, CENPX, CEP131, CEP44, CEP55, CERT1, CGNL1, CHAF1A, CHAF1B, CHAMP1, CHCHD6, CHD1, CHD2, CHD8, CHEK1, CHERP, CHID1, CHMP4B, CHST14, CIAPIN1, CIP2A, CIRSR, CIT, CKAP2, CKAP2L, CKAP4, CKAP5, CKB, CLASP1, CLASP2, CLCC1, CLGN, CLIC1, CLIC4, CLINT1, CLIP1, CLN5, CLPB, CLPTM1, CLPTM1L, CLTA, CMBL, CMPK1, CNBP, CNDP2, CNN2, CNN3, CNRIP1, COASY, COBLL1, COG1, COG7, COIL, COL15A1, COL18A1, COL1A1, COL1A2, COL3A1, COL4A1, COL6A1, COL6A2, COLEC12, COLGALT1, COMT, COPB1, COPB2, COPS2, COPS3, COPS5, COPS6, CORO1B, CORO1C, COX11, COX5A, COX5B, COX6A1, COX7A2L, COXFA4, CPA4, CPD, CPNE1, CPNE3, CPSF1, CPSF6, CRAT, CREB1, CRK, CRTAP, CRYBG3, CRYL1, CRYZ, CRYZL1, CS, CSNK2A2, CSNK2B, CSRP2, CSTF1, CSTF2, CTH, CTHRC1, CTNNAL1, CTNND1, CTPS2, CTSA, CTSC, CTSD, CTTN, CUL3, CUL4B, CUL5, CUL7, CUX1, CWC15, CYB5R1, CYC1, CYCS, CYGB, DAB2, DARS1, DARS2, DBN1, DBT, DCAF1, DCAF13, DCAKD, DCBLD2, DCPH1, DCTD, DCTN2, DCTPP1, DDAH1, DDHD2, DDI2, DDOST, DDR2, DDX10, DDX17, DDX19A, DDX20, DDX21, DDX23, DDX24, DDX3X, DDX46, DDX49, DDX5, DDX54, DDX55, DDX6, DECR2, DEPDC7, DFFA, DHFR, DHPS, DHTKD1, DHX29, DHX30, DHX36, DHX37, DHX8, DIAPH3, DICER1, DIS3, DKC1, DLG1, DLG5, DLGAP5, DMAP1, DNAJA1, DNAJA2, DNAJB12, DNAJC15, DNAJC16, DNAJC21, DNAJC3, DNAJC7, DNM1, DNMT1, DNTTIP2, DOCK1, DOCK10, DOCK11, DOCK5, DOCK6, DOP1A, DPF2, DPH2, DPM1, DPP3, DPP7, DPT, DPYD, DPYSL3, DRG1, DSEL, DST, DSTN, DTX3L, DTYMK, DUS3L, DUT, DVL2, DYNC1LI1, DYNC1LI2, DYNLRB1, DYRK1A, EBNA1BP2, ECE1, ECHS1, ECI1, ECI2, ECT2, EDC4, EEF1A1, EEF1G, EEF2K, EEFSEC, EGFR, EHBP1, EHD1, EHD3, EHD4, EIF2A, EIF2AK4, EIF2D, EIF2S1, EIF2S2, EIF2S3, EIF3D, EIF3F, EIF3G, EIF3H, EIF3J, EIF3L, EIF4A3, EIF4B, EIF4H, EIF5, EIF5B, EIF6, ELAC2, ELAVL1, ELOB, ELP5, ELP6, EMC1, EMC3, EMD, EMG1, EMILIN1, EML3, EML4, ENDOG, ENG, ENO1, ENO2, ENPP2, EOGT, EPDR1, EPHA2, EPHX1, EPN2, EPS8, ERAP1, ERBIN, ERCC1, ERCC4, ERCC6L, ERGIC1, ERLEC1, ERLIN1, ERLIN2, ERP29, ERP44, ESD, ESF1, ETFA, ETFB, ETFDH, ETHE1, EXD2, EXOC1, EXOC7, EXOSC10, EXOSC4, EXOSC7, EXT2, F11R, F3, FADS1, FADS2, FAH, FAHD1, FAM120A, FAM177A1, FAM219A, FAM76A, FANCB, FANCD2, FANCG, FANCI, FAP, FAR1, FARSA, FAS, FASTKD2, FBL, FBN1, FBXO2, FBXO22, FBXO3, FBXO38, FDPS, FDXR, FEN1, FGB, FGG, FH, FHL1, FHL3, FILIP1L, FKBP10, FKBP1A, FKBP4, FKRP, FMN1, FMR1, FN1, FN3K, FNBP1, FNDC3A, FNDC3B, FOSL1, FOXK2, FOXRED1, FRAS1, FRG1, FRMD3, FRMD4A, FRMD5, FRYL, FTH1, FTL, FTO, FTSJ1, FUCA1, FUCA2, FUS, FXR2, FZD6, GAA, GABPA, GAK, GALE, GALK1, GALNS, GALNT1, GALNT16, GALNT2, GALNT5, GAMT, GAPDH, GART, GAS6, GATAD1, GATAD2A, GATD3, GBA1, GBE1, GBF1, GBP2, GCA, GCLC, GEMIN7, GFM2, GFPT1, GFPT2, GGA3, GINS1, GINS3, GINS4, GIT1, GIT2, GLIPR1, GLRX, GLRX3, GMPR2, GNAI2, GNAI3, GNAQ, GNAS, GNL1, GNL2, GNL3, GNPAT, GNPDA1, GNS, GOLGA2, GOLGA4, GOLGA5, GOLGB1, GOLIM4, GOLM1, GOSR1, GPATCH4, GPATCH8, GPHN, GPI, GPKOW, GPM6B, GPNMB, GPRC5A, GPT2, GPX1, GPX8, GRAMD1A, GRAMD1B, GRAMD4, GRHPR, GRWD1, GSDME, GSE1, GSPT1, GSR, GSS, GSTK1, GSTM2, GSTM3, GSTO1, GSTP1, GSTT1, GTF2B, GTF2E2, GTF2F1, GTF2F2, GTF3C1, GTF3C4, GYS1, H1-0, H2AX, H6PD, HABP4, HACD3, HADH, HADHB, HAGH, HASPIN, HAUS6, HBA1, HBB, HDAC1, HDAC2, HDGF, HDGFL2, HDHD2, HEATR3, HECTD1, HECTD3, HECTD4, HELLS, HELZ, HERC2, HEXA, HEXB, HEXD, HEXIM1, HGH1, HGS, HGSNAT, HIRIP3, HK2, HLTF, HM13, HMGA1, HMGA2, HMGB1, HMGN5, HMMR, HMOX1, HMOX2, HNRNPA0, HNRNPAB, HNRNPH1, HNRNPH3, HNRNPR, HP1BP3, HPRT1, HPS5, HS1BP3, HSD17B12, HSD17B4, HSD3B7, HSDL1, HSDL2, HSP90AA1, HSPA2, HSPB1, HSPG2, HSPH1, HTT, HYKK, ICAM1, IDE, IDH1, IDH3A, IDH3G, IDUA, IFIT2, IFIT5, IGBP1, IGF2BP3, IGFBP3, IGSF1, IK, IKBIP, ILK, ILKAP, INCENP, INF2, INPPL1, INTS10, INTS14, INTS15, INTS8, IPO11, IPO13, IPO9, IQGAP3, IREB2, IRF2BP1, IRF3, IRGQ, ISOC2, IST1, ISYNA1, ITGA1, ITGA3, ITGA4, ITGA5, ITGA6, ITGAV, ITGB3, ITGB5, ITPA, ITPR3, ITSN2, IVD, JAM3, JCAD, JMJD1C, JPT1, JPT2, JUN, JUNB, KANK2, KANSL2, KARS1, KAT7, KCMF1, KCNAB2, KCNMA1, KCNQ5, KCTD12, KDM1A, KDM3B, KDM5C, KHK, KIAA1217, KIAA1549L, KIAA1671, KIDINS220, KIF11, KIF13A, KIF14, KIF15, KIF20A, KIF20B, KIF22, KIF23, KIF2C, KIF3B, KIF4A, KIFC1, KLC4, KLHDC4, KNL1, KNOP1, KNSTRN, KNTC1, KPNA1, KPNA2, KPNA4, KPNB1, KRT18, KRT8, KYAT3, L3MBTL3, LACTB, LAMA4, LAMA5, LAMB3, LAMP1, LAMP2, LAP3, LARP1, LARP1B, LARP4, LARP4B, LARS2, LAS1L, LASP1, LBR, LDHA, LDHB, LDLR, LEMD3, LENG8, LETM1, LGALS3, LGMN, LIG1, LIG4, LIMA1, LIMD1, LIMS1, LIPA, LLGL1, LMNB1, LMNB2, LNPEP, LONP1, LONP2, LOXL2, LOXL3, LPCAT1, LPCAT2, LRP1, LRPAP1, LRPPRC, LRRC58, LRRC8A, LRRFIP2, LRSAM1, LSG1, LSM14B, LTA4H, LTBP1, LTBP2, LTV1, LUC7L3, LUM, LYPLAL1, LYRM7, M6PR, MACO1, MACROH2A1, MAD1L1, MAD2L1, MAF1, MAGEA10, MAGEC1, MAGED1, MAGED2, MAGI1, MAK16, MAN1B1, MAN2C1, MANBA, MAP1S, MAP3K4, MAP4K4, MAPK12, MAPK8, MAPKAPK3, MAPRE3, MAPT, MARCHF5, MARCKS, MARK3, MARS1, MASTL, MBD3, MBNL1, MCCC1, MCCC2, MCFD2, MCM3AP, MCM4, MCM5, MCM6, MCM7, MCMBP, MCTS1, MDC1, MDH1, MDH2, MDN1, ME3, MEAK7, MECP2, MED12, MED14, MED21, MED23, MELK, MELTF, MEMO1, MEPCE, MET, METTL16, MFAP4, MFF, MFN1, MFN2, MGA, MGAT1, MGAT2, MGAT5, MGST1, MIB2, MICAL2, MICAL3, MICOS13, MIF, MINPP1, MKI67, MLKL, MMS19, MMS22L, MMUT, MND1, MOB2, MOCS3, MOGS, MON1B, MON2, MOSPD2, MOXD1, MPHOSPH10, MPI, MPP1, MRC2, MRI1, MROH1, MRPL1, MRPL10, MRPL24, MRPL3, MRPL30, MRPL32, MRPL37, MRPL39, MRPL47, MRPL58, MRPS12, MRPS17, MRPS30, MRPS7, MRTO4, MSH2, MSN, MSRA, MSRB2, MT-ND4, MTA2, MTCH2, MTCL2, MTDH, MTFMT, MTFR1L, MTG1, MTHFD1, MTHFD2, MTIF2, MTMR10, MTNAP1, MTR, MTSS2, MTX2, MUS81, MXRA7, MYCBP2, MYD88, MYDGF, MYG1, MYH10, MYL6B, MYLK, MYO1B, MYO1C, MYO1D, MYO1E, MYO6, MYO9B, NAA10, NAA20, NAA25, NAALADL2, NAB2, NACA, NAE1, NAGK, NAGLU, NAGPA, NAMPT, NANS, NAP1L4, NAV1, NAV2, NAXE, NBAS, NBEAL1, NCAM1, NCAPD2, NCAPD3, NCAPG, NCAPG2, NCAPH, NCAPH2, NCBP2, NCBP3, NCDN, NCKAP1, NCLN, NCOA3, NCOA7, NCOR2, NCSTN, NDC1, NDC80, NDUFA3, NDUFA9, NDUFB10, NDUFC2, NDUFS1, NDUFS2, NDUFS3, NDUFS6, NDUFS8, NDUFV1, NEDD1, NEDD4L, NEK1, NELFA, NELFE, NENF, NEU1, NEXN, NF1, NF2, NFIC, NFKB1, NFKB2, NFRKB, NFS1, NFU1, NFXL1, NHERF1, NHERF2, NHLRC2, NHS, NIBAN1, NIF3L1, NIPSNAP1, NIPSNAP2, NIPSNAP3A, NIPSNAP3B, NISCH, NIT2, NKRF, NLN, NLRX1, NME2, NMT1, NNMT, NOA1, NOB1, NOC3L, NOL10, NOL6, NOL8, NOLC1, NOMO1, NOP14, NOP16, NOTCH2, NPC2, NPEPPS, NQO1, NR2C2, NRBP1, NRP1, NSD2, NSD3, NSDHL, NSFL1C, NSMCE1, NSMCE3, NSRP1, NSUN5, NT5C, NT5C2, NT5DC1, NT5DC2, NT5DC3, NTMT1, NUBP1, NUBP2, NUCB1, NUCB2, NUCKS1, NUDCD2, NUDCD3, NUDT12, NUDT2, NUDT5, NUF2, NUFIP2, NUMB, NUP107, NUP155, NUP160, NUP188, NUP42, NUP50, NUP93, NUSAP1, NUTF2, NXN, OCIAD1, OCRL, OGA, OGDHL, OLA1, OPA1, ORC6, OS9, OSBP, OSBPL11, OSBPL1A, OSBPL3, OSBPL8, OSBPL9, OSGEP, OSGIN1, OTUB1, OTUD4, OVCA2, OXSR1, P3H4, P4HA1, P4HA2, PABPC4, PACC1, PACSIN2, PACSIN3, PAF1, PAFAH1B2, PAFAH1B3, PAICS, PAIP1, PAK2, PALM2AKAP2, PALS1, PAM, PANK2, PANK4, PAPSS2, PARD3, PARD6B, PARK7, PARN, PARP1, PARP14, PARP9, PARVA, PATZ1, PAXBP1, PAXX, PBDC1, PBK, PBLD, PCCA, PCDH10, PCLAF, PCMT1, PCMTD1, PCNA, PCOLCE, PCYOX1, PCYT2, PDCD10, PDCD2, PDCD4, PDCD6IP, PDE12, PDGFRB, PDHB, PDIA5, PDLIM1, PDLIM4, PDLIM7, PDPR, PDS5A, PDS5B, PDXDC1, PDXK, PDZRN3, PEBP1, PELO, PELP1, PEX11B, PFKL, PFKM, PFN2, PGK1, PGLS, PGM2L1, PGPEP1, PGRMC1, PGRMC2, PGS1, PHAX, PHB1, PHB2, PHC2, PHF1, PHF23, PHF6, PHIP, PHLDB2, PI4K2B, PICALM, PIEZO1, PIK3CD, PIKFYVE, PIN1, PINX1, PIR, PJA2, PKD2, PKM, PKN1, PKN2, PLAT, PLAU, PLBD2, PLCD4, PLCG1, PLD3, PLEKHG4, PLIN2, PLK1, PLOD1, PLOD2, PLOD3, PLPP1, PLS3, PLXNA1, PLXNA2, PMM2, PNP, PNPLA2, PNPLA6, PNPO, PNPT1, POC1A, PODXL, POFUT2, POGLUT2, POGLUT3, POLA1, POLA2, POLD1, POLD2, POLD3, POLE, POLE2, POLE4, POLR1A, POLR1F, POLR1G, POLR2B, POLR2C, POLR3A, POLR3B, POLR3C, POLR3E, POM121, PON2, POP1, POR, POSTN, PPA2, PPAT, PPIA, PPID, PPIE, PPIL2, PPIL4, PPIP5K2, PPM1F, PPM1G, PPP1R10, PPP1R12C, PPP1R13L, PPP1R14B, PPP1R18, PPP1R2, PPP2R1A, PPP2R2A, PPP4R1, PPP6C, PPT1, PRAF2, PRC1, PRCP, PRDX1, PRDX2, PRDX3, PRDX4, PRDX5, PRELID1, PRIM1, PRIM2, PRKAB1, PRKAB2, PRKCA, PRKD2, PRKRA, PRMT5, PRORP, PRP4K, PRPF40B, PRPSAP1, PRR11, PRR14, PRRC1, PRRC2B, PRRX1, PRSS23, PRUNE1, PRXL2A, PSAP, PSIP1, PSMA2, PSMA3, PSMA4, PSMB1, PSMB6, PSMB7, PSMC1, PSMC2, PSMC3, PSMC3IP, PSMC4, PSMC5, PSMC6, PSMD12, PSMD2, PSMD4, PSMD6, PSMD7, PSME2, PSME3, PSME4, PTGES2, PTGES3, PTGR1, PTK2, PTPA, PTPN12, PTPN14, PTPN2, PTPN23, PTPRG, PTPRJ, PTPRK, PTPRS, PTRH1, PUM1, PUM3, PURA, PUS7, PUS7L, PWP2, PXDN, PXN, PYCR1, PYGB, PYROXD2, QARS1, QKI, QNG1, QSOX2, RAB14, RAB3B, RAB3GAP2, RAB3IL1, RACGAP1, RAD18, RAD21, RAD51, RAE1, RAI1, RAI14, RALA, RALGPS2, RAN, RANBP1, RANBP3, RAPH1, RARS1, RASA1, RASA2, RASA3, RAVER1, RB1, RBBP6, RBBP7, RBBP9, RBCK1, RBFOX2, RBM10, RBM12B, RBM15B, RBM17, RBM25, RBM26, RBM27, RBM3, RBM34, RBM6, RBM8A, RBMX, RBSN, RCC2, RDH10, RDX, RELA, RELB, RELL1, RER1, REST, RFC1, RFTN1, RGL2, RGMB, RHBDF2, RHOG, RHOT1, RHOT2, RIC8A, RICTOR, RIF1, RIGI, RIN1, RIN3, RIOK2, RIOX2, RLIG1, RMDN1, RMDN2, RNASET2, RNF123, RNF2, RNF25, RNF31, RNH1, RNPEP, ROBO1, RP2, RPA2, RPA3, RPAP3, RPE, RPL10, RPL10A, RPL11, RPL13, RPL13A, RPL18, RPL22, RPL22L1, RPL23, RPL23A, RPL24, RPL26, RPL28, RPL3, RPL34, RPL35, RPL36A, RPL37, RPL37A, RPL6, RPL7, RPL9, RPLP0, RPLP1, RPLP2, RPRD1B, RPRD2, RPS14, RPS18, RPS19, RPS2, RPS23, RPS24, RPS27A, RPS3, RPS5, RPS6KA4, RPS6KB1, RPS7, RPS8, RPS9, RRM1, RRM2, RRP1B, RRP8, RRS1, RSRC1, RTCB, RTL1, RTN3, RUFY3, RUNX1, RUVBL1, S100A11, S100A6, SACK1D, SACS, SAE1, SAMD9L, SAMHD1, SAP18, SAR1B, SARS1, SART1, SASH1, SAV1, SBDS, SBF1, SCAF11, SCAPER, SCARA3, SCCPDH, SCD, SCFD1, SCG2, SCML2, SCO1, SCP2, SCRIB, SCRN2, SDAD1, SDC1, SDF2, SDF4, SDR39U1, SDSL, SEC13, SEC14L1, SEC22B, SEC23B, SEC24A, SEC24B, SEC63, SECISBP2L, SELENOH, SEMA7A, SEPTIN10, SEPTIN11, SEPTIN2, SEPTIN9, SERBP1, SERINC1, SERPINB7, SERPINF1, SERPINI1, SET, SETD2, SETD7, SF3A1, SF3B2, SFXN1, SGSH, SH3BGRL, SH3BP1, SH3BP4, SH3GL1, SH3KBP1, SH3PXD2A, SHB, SHC1, SHCBP1, SHMT1, SIAE, SIN3A, SIN3B, SIPA1L3, SKA1, SKA2, SKA3, SKIC8, SKP1, SLC16A3, SLC1A1, SLC1A4, SLC25A10, SLC25A13, SLC25A3, SLC27A4, SLC2A1, SLC30A9, SLC35B2, SLC35E1, SLC39A10, SLC3A2, SLC44A2, SLC4A7, SLC7A1, SLIT2, SLK, SLTM, SLX4, SMAD4, SMARCA1, SMARCA4, SMARCB1, SMARCC1, SMARCD1, SMARCD2, SMC1A, SMC2, SMC4, SMC6, SMCR8, SMG9, SMNDC1, SMPD4, SMURF2, SMYD5, SNRNP40, SNRNP70, SNRPA1, SNRPB2, SNRPD1, SNUPN, SNW1, SNX2, SNX6, SNX7, SNX9, SOAT1, SOD1, SON, SORBS3, SORL1, SPAG5, SPAG7, SPAG9, SPATA20, SPATS2, SPATS2L, SPC24, SPC25, SPCS3, SPDL1, SPEN, SPRY1, SPRYD4, SPTBN2, SRBD1, SRC, SREK1, SRGAP1, SRI, SRM, SRP68, SRP72, SRPK1, SRPRA, SRRM1, SRSF1, SRSF10, SRSF3, SRSF6, SRSF9, SRXN1, SSB, SSR1, SSR4, STAM2, STARD13, STAT1, STAT3, STAT5B, STAU1, STAU2, STIP1, STK17A, STOML2, STRBP, STRN, STT3A, STUB1, STX8, STXBP5, SUCLG2, SUN1, SUN2, SUPT6H, SUPV3L1, SURF4, SUV39H1, SV2A, SVIL, SWAP70, SYF2, SYMPK, SYNE1, SYNE2, SYNJ1, SYNJ2, SYNM, SYNPO, SYNPO2, SYNRG, SYT1, TAB1, TACC1, TACC2, TACC3, TACO1, TADA3, TAF15, TAF7, TAGLN, TANC1, TANC2, TAOK1, TAOK2, TAOK3, TAP1, TAP2, TAPBP, TARS1, TASOR, TASOR2, TBC1D15, TBC1D2, TBC1D23, TBC1D2B, TBC1D4, TBCA, TBCB, TBCC, TBK1, TBL1X, TCEAL3, TCERG1, TCOF1, TDRD3, TECR, TEF, TENT4B, TERF2IP, TEX2, TFAM, TFB1M, TFDP1, TFG, TFPI2, TFRC, TGFB1I1, TGFBI, TGFBRAP1, THBS1, THOC2, THRAP3, THTPA, THY1, THYN1, TIA1, TIMELESS, TIMM21, TIMM44, TIMM50, TIMP2, TIPRL, TJP1, TJP2, TK1, TLE3, TLE5, TLN2, TM7SF2, TM9SF1, TMBIM6, TMED2, TMED3, TMEM11, TMEM115, TMEM126A, TMEM154, TMEM161A, TMEM168, TMEM181, TMEM209, TMEM214, TMEM237, TMEM245, TMEM263, TMEM87A, TMLHE, TMOD3, TMPO, TMT1A, TMX1, TMX2, TMX3, TNFRSF11B, TNFSF4, TNK2, TNPO1, TNPO2, TNRC6A, TNS1, TOE1, TOM1, TOM1L2, TOMM34, TOMM40, TOMM70, TONSL, TOP1, TOP2A, TOP2B, TOR4A, TP53BP2, TP53I3, TPD52, TPGS1, TPI1, TPM1, TPM3, TPM4, TPP1, TPX2, TRA2A, TRA2B, TRAF6, TRAP1, TRAPPC2L, TRAPPC5, TRIM22, TRIM25, TRIP11, TRIP12, TRIP13, TRMT10C, TRMT1L, TRMT2A, TRNT1, TRPS1, TSC1, TSC2, TSC22D4, TSPO, TSR1, TSR3, TST, TTC1, TTC27, TTC31, TTC39C, TTC4, TTK, TTLL12, TUBB, TUBB3, TUBG2, TUBGCP3, TUT7, TWF2, TXLNA, TXNDC11, TXNDC12, TXNL1, TXNRD1, TYMS, TYSND1, U2SURP, UAP1, UAP1L1, UBA3, UBAC1, UBAC2, UBAP2, UBE2C, UBE2I, UBE2L6, UBE2N, UBE2O, UBE2T, UBFD1, UBR1, UBR2, UBR5, UBTF, UBXN8, UCHL1, UGP2, UHRF1, UHRF2, UMPS, UNC45A, UNK, UNKL, UQCC4, UQCRC1, UQCRC2, UQCRFS1, UQCRQ, URB2, URI1, USP10, USP11, USP13, USP14, USP15, USP16, USP19, USP24, USP32, USP36, USP39, USP5, USP8, USP9X, UTP14A, UTP15, UTP18, UTP20, UTP4, VAMP4, VAMP7, VAPA, VAPB, VASP, VAT1, VAV2, VCAN, VCL, VDAC1, VDAC2, VDAC3, VEGFD, VEZT, VIPAS39, VMP1, VPS13A, VPS13D, VPS16, VPS18, VPS25, VPS26A, VPS26B, VPS35, VPS35L, VPS45, VPS4B, VTA1, VWA8, WAPL, WARS1, WARS2, WASL, WBP4, WDFY1, WDHD1, WDR1, WDR11, WDR12, WDR19, WDR33, WDR36, WDR37, WDR43, WDR46, WDR47, WDR6, WDR62, WDR74, WDR75, WDR77, WDR82, WIPI2, WWP2, XAB2, XPNPEP1, XPO1, XPO5, XPO7, XRN1, XRN2, YARS1, YARS2, YBX1, YIF1A, YIPF3, YIPF5, YLPM1, YTHDC1, YTHDC2, YTHDF1, YTHDF2, YWHAB, YWHAE, YWHAG, ZBTB38, ZBTB40, ZC2HC1A, ZC3H14, ZC3H15, ZC3HAV1, ZC3HAV1L, ZCCHC24, ZCCHC8, ZDHHC13, ZDHHC5, ZEB1, ZFAND6, ZFHX4, ZFP36L2, ZFR, ZMYM2, ZMYM3, ZMYND8, ZNF148, ZNF185, ZNF217, ZNF281, ZNF318, ZNF326, ZNF462, ZNF512, ZNF598, ZNF609, ZNF638, ZNF668, ZNF800, ZNFX1, ZPR1, ZWINT
